Paper: PMC9077730
Source: Rummagene, which extracts columns of genes from supplementary tables. Genes are given as human symbols even where the study used another organism, and not in the table's order.

Column: JDI-13-839-s001.docx-0-Name
Caption: downregulated genes, which were the most significant genes that were associated with DN (Table **S1**)  Table S1 | The 47 upregulated differential expressed genes and 48 downregulated differentially expressed genes identified through integrating four transcriptomics microarray datasets. Table S2 | Top 24 hub genes identified in protein–protein interaction network for differentially expressed genes Figure S1 | Gene Ontology of upregulated differentially expressed genes (DEGs). Figure S2 | Gene Ontology of down‐regulated differentially expressed genes (DEGs). Figure S3 | PPI network of DEGs. DEG, differentially expressed genes; PPI, protein–protein interaction. Figure S4 | Flowchart of screening clinical data for diabetic nephropathy  Click here for additional data file
Genes (94): ADH1B, AEBP1, AFM, AGMAT, ALB, ALDOB, ARHGAP19, ASPN, ATF3, B3GALT2, BHMT, C1QA, C1QB, C3, C7, CA10, CA2, CALB1, CCDC91, CCL19, CD163, CD53, CDH10, CHI3L1, CLU, COL15A1, COL1A2, COL3A1, COL6A3, CPA3, CPVL, CRIP1, CXCL6, CYP27B1, DPP6, ECM1, EGF, FABP1, FMO3, FN1, FOS, FOSB, G6PC1, GHR, GLYAT, GSTA1, HAO2, HPD, HPGD, IGF1, IGFBP6, KBTBD11, KRT19, LAPTM5, LOX, LPL, LRRC2, LUM, LY96, LYZ, MAGI2, MEST, MMP7, MOXD1, MS4A4A, MS4A6A, NPHS1, PCK1, PLCG2, PLK2, PRKAR2B, PTGDS, RARRES1, RASL11B, RNASE6, S100A4, SERPINF1, TAGLN, TCF21, TGFBI, TGFBR3, THBS2, TNC, TNNC1, TNNI1, TNNT2, TYROBP, UMOD, USP46, VCAN, VSIG4, WFDC2, ZFP36, ZNF804A

Column: JDI-13-839-s001.docx-1-name
Genes (24): ALB, C1QA, C1QB, C3, CD163, CD53, CLU, COL1A2, COL3A1, COL6A3, EGF, FN1, G6PC1, LOX, LUM, MS4A4A, MS4A6A, RNASE6, TGFBI, THBS2, TNC, TYROBP, VCAN, VSIG4
